Paper: PMC9207419
Source: Rummagene, which extracts columns of genes from supplementary tables. Genes are given as human symbols even where the study used another organism, and not in the table's order.

Column: Data_Sheet_1.CSV--Protein
Caption: contained between 8 and 12 proteins with a majority of values missing (Figure 2, **Supplementary Table S1**)  Summary of the proportion of missing values (NA) per protein and panel. Final column shows the Limit of Detection (LOD) for each protein  Click here for additional data file
Genes (372): AARSD1, ABHD14B, ADA, ADAM15, ADGRG1, AKT1S1, ALCAM, ANG, ANGPT1, ANGPT2, ANGPTL3, ANPEP, ANXA10, AOC1, AOC3, APOM, ARG1, ARTN, ASGR1, ATP6V1F, AXIN1, AXL, AZU1, BST2, C1QTNF1, C2, CA1, CA3, CA4, CA9, CARHSP1, CASP3, CCL11, CCL13, CCL14, CCL15, CCL16, CCL17, CCL18, CCL19, CCL2, CCL20, CCL23, CCL24, CCL25, CCL27, CCL28, CCL3, CCL4, CCL5, CCL7, CCL8, CD163, CD244, CD27, CD274, CD28, CD302, CD33, CD4, CD40, CD40LG, CD46, CD5, CD59, CD6, CD63, CD70, CD83, CD8A, CD93, CDCP1, CDH1, CDH15, CDH17, CDH5, CEACAM3, CERT1, CES1, CETN2, CFHR5, CHI3L1, CHIT1, CHL1, CLSTN1, CNDP1, CNTN1, COL18A1, COL1A1, COMP, CPA1, CPB1, CR2, CRADD, CRIP2, CRIPTO, CRTAC1, CRTAM, CSF1, CST3, CST5, CSTB, CTF1, CTSD, CTSZ, CX3CL1, CXCL1, CXCL10, CXCL11, CXCL12, CXCL13, CXCL16, CXCL5, CXCL6, CXCL8, CXCL9, DCN, DEFA1, DEFB4A, DLK1, DNER, DPEP1, DPEP2, DPP4, DSG3, DUSP3, ECE1, EFEMP1, EGF, EGFR, EIF4B, ENG, EPHA10, EPHB4, EREG, F11, F7, FABP4, FAP, FAS, FASLG, FCAR, FCGR2A, FCGR3B, FCN2, FETUB, FGF19, FGF2, FGFR2, FHIT, FKBP5, FKBP7, FOLR2, FUT8, GAS6, GBP2, GDF15, GDNF, GGT5, GNLY, GP1BA, GP6, GPNMB, GRN, GSTP1, GZMA, GZMB, GZMH, HGF, HMOX1, HMOX2, HSP90B1, HSPG2, ICAM1, ICAM2, ICAM3, ICOSLG, IFI30, IFNB1, IFNG, IFNL1, IGFBP1, IGFBP3, IGFBP6, IGFBP7, IKZF2, IL10, IL10RA, IL10RB, IL12B, IL12RB1, IL13, IL15, IL17A, IL17C, IL17RA, IL18, IL1R1, IL1R2, IL2, IL20RA, IL2RB, IL32, IL33, IL3RA, IL4, IL5, IL6, IL6R, IL7, IL7R, ILKAP, IMPA1, ING1, ISLR2, ITGAM, ITGB2, KIFBP, KIR2DL3, KIRREL2, KIT, KITLG, KLB, KLK6, KLRD1, LAMP3, LCN2, LEPR, LIF, LIFR, LILRB1, LILRB2, LILRB5, LTA, LTBP2, LTBR, LYVE1, MAD1L1, MB, MBL2, MEGF9, MEPE, MET, MFAP5, MMP10, MMP12, MMP2, MMP3, MMP7, MMP9, MPO, NAA10, NCAM1, NCR1, NDRG1, NEFL, NGF, NID1, NOS3, NOTCH1, NPM1, NRP1, NRTN, NTF3, NXPH1, OSM, OSMR, PAEP, PAM, PCOLCE, PCSK9, PDCD1, PDCD1LG2, PECAM1, PFDN2, PGF, PGLYRP1, PHOSPHO1, PI3, PLA2G10, PLA2G7, PLAUR, PLTP, PLXNB2, PMVK, PON3, PPP3R1, PRCP, PROC, PRSS2, PRTFDC1, PRTN3, PSG1, PSME1, PTN, PTPN1, PTPRS, PTS, QPCT, RARRES2, RBKS, REG1A, REG3A, RETN, RNF31, RPS6KB1, S100A12, SAA4, SCGB1A1, SCGB3A2, SELE, SELL, SELP, SERPINA5, SERPINA7, SFRP1, SFTPD, SIRT2, SLAMF1, SMOC1, SNCG, SOD1, SPARCL1, SPON1, SPP1, SRP14, ST6GAL1, STAMBP, SULT1A1, TBCB, TCN2, TEK, TFF3, TFPI, TGFA, TGFBI, TGFBR3, THBS4, TIE1, TIMD4, TIMP1, TIMP4, TNC, TNF, TNFRSF10C, TNFRSF11B, TNFRSF12A, TNFRSF13C, TNFRSF14, TNFRSF1A, TNFRSF1B, TNFRSF21, TNFRSF4, TNFRSF9, TNFSF10, TNFSF11, TNFSF12, TNFSF13B, TNFSF14, TNXB, TPPP3, TREML2, TRRAP, TSLP, UBE2F, UMOD, VASN, VCAM1, VEGFA, VEGFC, VSTM1, WWP2

Column: Data_Sheet_3.CSV--Protein; Data_Sheet_2.CSV--Protein
Caption: three subjects account for the majority of the variability in the data (Figure 5A, **Supplementary Table S3**)  ANOVA outcome results. The total Mean Squares and the proportion of variance (Mean Square source/Sum of Mean Squares) arising from each source of variation is shown  Click here for additional data file
Genes (341): AARSD1, ABHD14B, ADA, ADAM15, ADGRG1, AKT1S1, ALCAM, ANG, ANGPT1, ANGPT2, ANGPTL3, ANPEP, ANXA10, AOC3, APOM, ASGR1, ATP6V1F, AXIN1, AXL, AZU1, BST2, C1QTNF1, C2, CA1, CA3, CA4, CA9, CARHSP1, CASP3, CCL11, CCL13, CCL14, CCL15, CCL16, CCL17, CCL18, CCL19, CCL2, CCL20, CCL23, CCL24, CCL25, CCL27, CCL28, CCL3, CCL4, CCL5, CCL7, CCL8, CD163, CD244, CD27, CD274, CD28, CD302, CD33, CD4, CD40, CD40LG, CD46, CD5, CD59, CD6, CD63, CD70, CD83, CD8A, CD93, CDCP1, CDH1, CDH15, CDH17, CDH5, CERT1, CES1, CETN2, CFHR5, CHI3L1, CHIT1, CHL1, CLSTN1, CNDP1, CNTN1, COL18A1, COL1A1, COMP, CPA1, CPB1, CR2, CRADD, CRIP2, CRTAC1, CRTAM, CSF1, CST3, CST5, CSTB, CTF1, CTSD, CTSZ, CX3CL1, CXCL1, CXCL10, CXCL11, CXCL12, CXCL13, CXCL16, CXCL5, CXCL6, CXCL8, CXCL9, DCN, DEFB4A, DLK1, DNER, DPEP1, DPEP2, DPP4, DSG3, ECE1, EFEMP1, EGF, EGFR, EIF4B, ENG, EPHB4, EREG, F11, F7, FABP4, FAP, FAS, FASLG, FCAR, FCGR2A, FCGR3B, FCN2, FETUB, FGF19, FGF2, FGFR2, FHIT, FKBP5, FKBP7, FOLR2, FUT8, GAS6, GDF15, GDNF, GGT5, GNLY, GP1BA, GP6, GPNMB, GRN, GZMA, GZMB, GZMH, HGF, HMOX1, HMOX2, HSPG2, ICAM1, ICAM2, ICAM3, ICOSLG, IFI30, IFNG, IFNL1, IGFBP1, IGFBP3, IGFBP6, IGFBP7, IL10, IL10RA, IL10RB, IL12B, IL12RB1, IL15, IL17A, IL17C, IL17RA, IL18, IL1R1, IL1R2, IL20RA, IL32, IL3RA, IL6, IL6R, IL7, IL7R, ILKAP, IMPA1, ISLR2, ITGAM, ITGB2, KIFBP, KIR2DL3, KIRREL2, KIT, KITLG, KLB, KLK6, KLRD1, LAMP3, LEPR, LIFR, LILRB1, LILRB2, LILRB5, LTA, LTBR, LYVE1, MAD1L1, MB, MBL2, MEGF9, MEPE, MET, MFAP5, MMP10, MMP12, MMP2, MMP3, MMP7, MMP9, MPO, NAA10, NCAM1, NCR1, NDRG1, NEFL, NID1, NOS3, NOTCH1, NPM1, NRP1, NTF3, OSM, OSMR, PAM, PCOLCE, PCSK9, PDCD1, PDCD1LG2, PECAM1, PFDN2, PGF, PGLYRP1, PHOSPHO1, PI3, PLA2G10, PLA2G7, PLAUR, PLTP, PLXNB2, PMVK, PON3, PPP3R1, PROC, PRSS2, PRTFDC1, PRTN3, PSG1, PSME1, PTN, PTPN1, PTPRS, PTS, QPCT, RARRES2, RBKS, REG1A, RETN, RNF31, RPS6KB1, S100A12, SAA4, SCGB1A1, SCGB3A2, SELE, SELL, SELP, SERPINA5, SERPINA7, SFRP1, SFTPD, SIRT2, SLAMF1, SMOC1, SNCG, SOD1, SPARCL1, SPON1, SPP1, SRP14, ST6GAL1, STAMBP, SULT1A1, TBCB, TCN2, TEK, TFF3, TFPI, TGFA, TGFBI, TGFBR3, THBS4, TIE1, TIMD4, TIMP1, TIMP4, TNC, TNF, TNFRSF10C, TNFRSF11B, TNFRSF12A, TNFRSF13C, TNFRSF14, TNFRSF1A, TNFRSF1B, TNFRSF21, TNFRSF4, TNFRSF9, TNFSF10, TNFSF11, TNFSF12, TNFSF13B, TNFSF14, TNXB, TPPP3, TREML2, TRRAP, UMOD, VASN, VCAM1, VEGFA, VEGFC, VSTM1, WWP2

Column: Data_Sheet_4.CSV--Protein
Caption: variance explained by diagnosis, including the well-established blood biomarker neurofilament-light (NfL, Figure 6B NEFL, **Supplementary Table S4**)  VCA outcome results. This table shows the proportion of variance arising from diagnostic group, inter-subject, and intra-subject (biotemporal) sources for each protein on each panel  Click here for additional data file
Genes (297): AARSD1, ABHD14B, ADA, ADAM15, ADGRG1, AKT1S1, ALCAM, ANG, ANGPT2, ANGPTL3, ANXA10, AOC3, APOM, ASGR1, ATP6V1F, AXIN1, AXL, AZU1, BST2, C1QTNF1, C2, CA1, CA3, CA4, CA9, CARHSP1, CCL11, CCL14, CCL15, CCL16, CCL17, CCL18, CCL19, CCL20, CCL23, CCL24, CCL25, CCL27, CCL28, CCL3, CCL4, CCL5, CD163, CD244, CD27, CD28, CD302, CD33, CD4, CD40, CD46, CD5, CD59, CD6, CD63, CD70, CD83, CD8A, CD93, CDCP1, CDH1, CDH15, CDH17, CDH5, CERT1, CES1, CETN2, CFHR5, CHI3L1, CHIT1, CHL1, CLSTN1, CNDP1, CNTN1, COL18A1, COL1A1, COMP, CPA1, CPB1, CR2, CRADD, CRIP2, CRTAC1, CRTAM, CST3, CST5, CSTB, CTF1, CTSD, CTSZ, CX3CL1, CXCL1, CXCL10, CXCL11, CXCL12, CXCL13, CXCL16, CXCL5, CXCL6, CXCL8, CXCL9, DCN, DEFB4A, DNER, DPEP1, DPEP2, DPP4, DSG3, ECE1, EFEMP1, EGF, EGFR, EIF4B, ENG, EPHB4, EREG, F11, F7, FABP4, FAP, FAS, FASLG, FCAR, FCGR2A, FCGR3B, FCN2, FETUB, FGF2, FGFR2, FHIT, FKBP5, FKBP7, FOLR2, FUT8, GAS6, GDNF, GGT5, GNLY, GP1BA, GP6, GPNMB, GRN, GZMA, GZMB, GZMH, HGF, HMOX2, HSPG2, ICAM1, ICAM3, ICOSLG, IFI30, IFNL1, IGFBP3, IGFBP6, IL10, IL12RB1, IL15, IL18, IL32, IL3RA, IL6, IL7, IL7R, ILKAP, IMPA1, ISLR2, ITGAM, ITGB2, KIFBP, KIR2DL3, KIRREL2, KIT, KITLG, KLB, KLK6, KLRD1, LAMP3, LEPR, LILRB1, LILRB2, LILRB5, LTA, LTBR, LYVE1, MAD1L1, MB, MBL2, MEGF9, MEPE, MET, MFAP5, MMP12, MMP7, MPO, NAA10, NCAM1, NCR1, NDRG1, NEFL, NID1, NOS3, NOTCH1, NPM1, NRP1, OSM, OSMR, PAM, PCOLCE, PCSK9, PDCD1, PFDN2, PGF, PGLYRP1, PHOSPHO1, PI3, PLA2G10, PLA2G7, PLTP, PLXNB2, PMVK, PON3, PPP3R1, PROC, PRSS2, PRTFDC1, PRTN3, PSG1, PSME1, PTN, PTPN1, PTPRS, PTS, QPCT, RARRES2, RBKS, REG1A, RETN, RNF31, RPS6KB1, SAA4, SCGB1A1, SCGB3A2, SELE, SELL, SELP, SERPINA5, SERPINA7, SFRP1, SIRT2, SLAMF1, SMOC1, SNCG, SOD1, SPARCL1, SPON1, SPP1, SRP14, ST6GAL1, STAMBP, SULT1A1, TBCB, TCN2, TEK, TFF3, TFPI, TGFBI, TGFBR3, THBS4, TIE1, TIMD4, TIMP1, TIMP4, TNC, TNF, TNFRSF10C, TNFRSF11B, TNFRSF12A, TNFRSF13C, TNFRSF14, TNFRSF21, TNFRSF4, TNFRSF9, TNFSF10, TNFSF11, TNFSF12, TNFSF13B, TNFSF14, TNXB, TPPP3, UMOD, VASN, VCAM1, VEGFA, VEGFC, VSTM1, WWP2
